Paper: PMC11042374
Gene lists read by software from the paper's tables and supplementary files (Rummagene). Names were converted to human gene symbols, whatever the organism studied; row order is not kept.

Column: media-2.xlsx-Table_S6-gene_symbol
Genes (87): RIPK3, SMIM20, ACTR2, NELFA, LPCAT4, KCNJ10, FIS1, SIX3, ACTN3, RGP1, USP12, SAMD9L, GIMAP8, TRIM21, LTB4R2, GPR12, TM4SF5, GAL3ST3, NEDD8, SUPT16H, PIK3C3, PARP14, GUCY2F, SLC12A3, MAN2B2, LRP10, BTN1A1, LTB4R, FCRL5, COL4A6, COL4A5, DHRS4, TEX261, DNAJC3, ANKRD53, HAUS3, KLC2, PHKA1, ARHGAP6, CBLN1, PFDN2, TTC5, TRIM16, NHSL2, CHD3, PICALM, GIMAP2, CD22, TINF2, BTN3A3, NIT1, PRKD3, RAB39B, USP50, CIDEB, CCKAR, BMP15, DGKD, MSMP, ARHGEF11, RBM4B, CLDN15, PACS1, GIMAP7, KLHL33, CAPN1, SF3B2, PNP, KLHL22, SAT2, CCNB3, SLC7A7, SHROOM4, CHORDC1, CYLD, RIN2, HTR2C, AJUBA, AADAT, MMP14, TMPRSS15, TBC1D19, SLC12A6, WASF3, LEAP2, N4BP1, MFAP3L
